Paper: PMC5568221
Source: Rummagene, which extracts columns of genes from supplementary tables. Genes are given as human symbols even where the study used another organism, and not in the table's order.

Column: pone.0182984.s001.xlsx-Neuronal_mRNAs-Unnamed_1
Caption: 502 mRNA levels, of which 78 could be classified as transcribed from ‘neuronal’ genes (**S1 Table**)  List of neuronal mRNAs that were differentially regulated by Bacopa.(XLSX)  Click here for additional data file
Genes (61): ADGRB3 APBA1 BEGAIN CAMK2D CBLN2 CBLN4 CHGA CHRM1 CHRM3 CNTN1 CUX2 DBI EFNA5 ELAVL4 GAP43 GATA2 GCH1 GFRA3 GNAS GPI GRIA3 GRK3 GRM8 ICA1 ID4 KCNH1 LRP4 LRRN3 MAOA MYO10 NAALAD2 NDRG2 NELL1 NPY NREP NSF NTRK1 OPRM1 PCDH17 PDE7B PLXNA2 PLXNC1 RPH3A SEMA5A SEMA5B SEZ6 SGK1 SLC6A2 SLC6A8 SLITRK6 SORCS1 SORCS3 SPOCK1 SPOCK2 SYNPO TNIK TNR UNC5B UTRN VAMP7 ZNF385A
